Paper: PMC6429791
Source: Rummagene, which extracts columns of genes from supplementary tables. Genes are given as human symbols even where the study used another organism, and not in the table's order.

Column: 12889_2019_Article_6650.nxml--Factors
Caption: of sampling adequacy was 0.947 and the Bartlett test of sphericity was statistically significant (χ**2**)  Correlation between factor and dimensionF1F2F3F4F5F6F7F8F9F10
Genes (7): ATP5PF, F2, F3, F5, F7, F8, F9
